Paper: PMC8524963 (part 2 of 2)
Gene lists read by software from the paper's tables and supplementary files (Rummagene). Names were converted to human gene symbols, whatever the organism studied; row order is not kept.

Column: 13073_2021_980_MOESM11_ESM.xlsx-DAEs_linked_to_OMIM_genes-Unnamed_5
Caption: Table S7, Additional file 9: Table S8, Additional file 10: Table S9, Additional file **11**  Additional file 11: Table S10: DAEs linked to OMIM genes
Genes (1550): FDFT1, MYL2, CABP4, STIM1, SPECC1L, CACNA1D, APOL4, JAGN1, KCNE3, VCP, CEP19, FOXG1, QRICH1, SH3PXD2B, OAT, ST3GAL5, MRPL3, EYA4, ACP4, PPP2R5D, FCSK, FXYD2, ZNF148, METTL13, CDH1, BNC2, TNRC6A, LRSAM1, SMOC1, NTHL1, CXCL12, COX4I2, ADRA2C, POLD1, GPR68, TRAPPC9, SORT1, BBS4, SOX5, CILP, TMEM107, GPX4, RERE, NAXE, SLC39A13, THAP1, PAX6, DNAI1, NDUFS3, ITGB4, CACNA1G, NPHP4, GRHL2, CA2, BCL11A, NF1, SPTAN1, MYLK2, SMARCAL1, SH3BP2, OPN1SW, PEPD, TERT, FOXC1, TEX14, SNRNP200, B3GLCT, TTC21A, SLC6A1, PLCE1, XPC, FBXO31, ASPNAT, AP1S1, PTPRO, SLC11A1, CYP4F22, ADAM22, MMACHC, LIMA1, ERCC1, UNC93B1, ALDOA, BMPR1B, PCDH12, TTLL5, GNAT2, HMX1, IFT81, PRPH2, RRAS2, ZIC2, HSD17B3, SSTR5, C6, GHR, ZNF469, GH1, JPH1, FMN2, DPH1, HMGA1, MC2R, FRMD4A, MECR, RNASEH2B, HIVEP2, MN1, FBXO11, DMGDH, SQSTM1, RAD51, ASXL1, DNAJB13, DNM2, GLUL, IGHMBP2, CFD, TRAPPC2L, TGM6, EFHC1, SZT2, FLAD1, ZFHX2, LIAS, BUB1, CFAP53, CST6, REEP2, AMPD2, DIS3L2, PATL2, CTBP1, STK11, SIAE, NQO1, CYFIP2, MYT1L, SNX14, FGF23, RUSC2, CLCNKB, TLR1, DNAH11, ALPL, LAMB2, RHBDF2, SLC26A2, PARK7, IGF1, SH2B3, DOCK2, POU6F2, CFAP65, PROM1, ANG, YEATS2, LTC4S, ATAD3A, PLOD1, NRL, MED13L, TRRAP, COLEC10, MSX1, CACNG2, WNK1, SIK1, GALNS, CHN1, RAD51D, MATR3, GGCX, WDR73, PSMD12, TDRD7, PPP2R1B, FGF8, RNF6, HNRNPDL, ZNF341, MYH7, VWA3B, PDE1C, RNASET2, DRD4, CLDN14, CHST3, MYH3, HARS1, ADAMTSL4, CIB1, TCIRG1, LRMDA, TOR1AIP1, TUBB6, FCGR2B, REN, JPH3, EHHADH, STRA6, TGFB1, KIF1B, THG1L, RSPH3, ABCA7, AGBL5, GRN, SEC31A, AP4M1, PAFAH1B1, DCDC2, UGT1A8, DGCR6, LOXHD1, NPC2, FOXO1, ROR2, STING1, GUCY2D, CYP26B1, TRIP4, CHMP2B, MVD, KCNK9, TSC2, ATP8A2, MUC7, CD19, ALDH4A1, BCKDK, MPDZ, CYP26C1, ST3GAL3, PALLD, UNC45B, CRTAP, KCNB1, SMARCA2, COL11A1, CD4, TTBK2, PROP1, CRIPT, TMIE, ANK1, ALG1, TTC7A, ASL, EMX2, P4HTM, PPIB, TDRD9, TUBG1, GGT1, GRM6, SPINK2, GRIP1, CORO1A, P3H1, PNKD, TRIP12, PIGV, MITF, ERBB4, CSNK2A1, MSH2, NFIX, HNRNPA2B1, LDLR, PI4KA, LRPPRC, PRLR, KCNC1, XPR1, ERAL1, CLPX, TANGO2, CRYBA2, GMPPB, FGF9, HRAS, CAD, WNT5A, FLT4, CHRNB2, COX6A1, CLCNKA, RPGRIP1, NT5C2, RAPSN, IQCE, BBS1, TBR1, LAT, RNF212, MICOS13, ALDH5A1, CCDC40, PUS1, DDX41, DGCR8, VAX1, PARS2, SCN8A, CDH23, DHTKD1, SLC34A1, C1QA, ADSL, CLPB, GNB3, TARDBP, WDR36, VWF, KCNA5, SDCCAG8, ZFYVE26, DCAF17, NPAP1, SIL1, KCNJ6, PLA2G5, TFRC, COL1A1, PLOD3, CACNA1C, HADH, ITPR3, SATB2, RIT1, VPS35, KRT12, PLCB4, PGA3, VPS45, CACNA2D4, NDUFAF1, CHRNA3, UBE3B, CYP11B2, GNAL, GIGYF2, CNNM2, NPC1L1, MAPKBP1, SUMO4, PTPRJ, MATN3, DYNC1I2, DYNLT2B, DRD5, GATA2, SLC7A7, HAGH, F10, PLEKHM1, GPX1, ZEB2, ABCC6, SHH, DTNA, IREB2, PIGQ, PMS2, PYCR2, PNPLA2, TBX6, NME8, TRIP11, RNF216, SIX3, ATG16L1, VLDLR, SLC6A19, CDK8, SARDH, ZNF142, PIK3R1, TNFRSF1A, IRF9, CTNNA1, IGF2, SIGMAR1, DGCR2, SP110, FBXL3, KLLN, MAP3K1, BAAT, ADD1, DDHD1, FLVCR1, TTC21B, ADGRV1, KMT2C, C1QBP, SF3B1, NOTCH1, MCM5, PITX2, DIP2B, UBIAD1, TUBB4A, TRAIP, NDUFV1, ATXN2, HBA2, MYO18B, GAN, TALDO1, ESRRB, PAX2, RSRC1, TRIM2, ARMC9, DACT1, ANO10, SLC67A1, TGM3, YARS1, KIAA0586, TUBB2B, RBBP8, POU3F3, TRIP13, ATP2C1, NDN, EHMT1, FAN1, ATPAF2, DNM1L, NEK8, ABHD12, CACNA1S, AHCY, MUC5B, CACNA2D2, COX20, HABP2, RNPC3, WFS1, FMO3, CDT1, ADCY3, A2ML1, PANK2, DUOXA2, RYR2, AMACR, ZBTB20, CATSPER1, ELANE, FIG4, NCAPD3, TNFRSF13C, TFAP2B, DCC, TLE6, POU1F1, TAL1, KCNN3, DCAF8, HSPD1, ASS1, CALM1, POLR1C, KCNJ5, EGF, PCCB, NAGS, SPEG, IL10RA, TCF4, OSBPL2, CTNS, LMNA, RPL35, IL1RN, SLC24A4, BRCA2, CDH15, AIMP2, ABL1, SELENBP1, MERTK, TENM3, FIBP, TMC1, SLC11A2, BRDT, EIF2B3, MTHFS, CHST8, SPG11, A2M, SCNN1A, F7, AP3B2, CD27, IRX5, ENG, LDB3, GJA1, RELT, IDH3B, SGCG, LEMD2, PGAP2, SPOP, EYS, BCR, SERPINI1, KLHDC8B, KCNT1, GNMT, PHOX2B, PDE6B, PEX14, WDR35, EVC, KCNQ3, TTC29, FOXC2, MSTO1, CHD3, BSCL2, PIGH, TRAF7, H1-4, TBX2, PTPRF, DLD, POT1, PLG, CPOX, ARHGEF2, B3GALT6, AGL, MTO1, APCDD1, NLRP1, LNPK, NDUFB8, ITGA6, BPNT2, RAPGEF2, RB1, CHD8, DHCR24, SNAP29, SACS, TMEM165, HPSE2, RAC1, CNGB1, HARS2, NT5C3A, GRIN2A, PER2, NEK9, CREB3L1, ADCY5, WRN, TRPM1, TRMT1, HOMER2, SIK3, IRF2BPL, CD70, NSUN2, GANAB, DHX30, SLC1A2, KRT8, MAFA, CFTR, TKT, ITCH, TRMU, CUL7, TAB2, PPP2R2B, EPB41L1, TBX18, COL4A2, GUCA1B, DDX11, GFAP, INPP5K, HADHA, FASTKD2, ELMO2, PDHX, KISS1R, PHKB, CTSC, SERPINH1, CHSY1, PHKG2, SLITRK6, SLC4A1, KANK1, SIN3A, PRKAG2, STRC, CHD4, PIEZO1, BLK, CRX, KIF5A, PGAP1, SON, SUFU, CRIPTO, PRDM16, ERGIC1, CBL, IER3IP1, GATA6, SLC2A1, MEGF10, SOX11, TNFRSF4, EPS8, TMEM106B, ATP6V1B2, SNAI2, TELO2, TXNRD2, ALG9, RAF1, DST, KRT18, USH1C, LYST, ALG2, CCND2, ALOX12B, CYP17A1, PRDM12, ZAP70, ADAT3, ACTN2, ITGA8, GALT, DDX6, HSD11B1, PTPN11, CDK6, APOA2, TRAF3, EXOC6B, SKI, KCNMA1, WASF1, ACY1, TRIT1, MYO5B, SCARB1, HMGCR, CYP11A1, NHEJ1, WDR81, TECTA, KHK, COG4, RAB7A, IFT43, CHRM3, COL9A1, PTEN, LAMTOR2, C1QC, SMARCD1, HLCS, CBFB, SLC24A1, EIF2AK3, STXBP1, VPS53, DSG1, HPD, PPARA, DUOX2, FGFR2, SNIP1, SLC9A1, CEP104, SFTPC, CACNA1E, LRP4, SLC22A12, NIPA1, DDB2, KIF5C, CRYAA, EDC3, DYNC1H1, ARL6, FCGR3A, COX10, NDUFA6, PMVK, GCDH, TH, ACSF3, STAR, CRB2, ANAPC1, EPO, RPS27, SLC6A3, HEXB, RFX5, MYH11, BFSP2, CHRNA2, GNAT1, SOBP, KANK2, BRPF1, XRCC4, STX1B, OTOA, FXR1, SEPTIN9, F12, GLI3, KIF21A, ORC4, EXT2, SMARCA4, LYRM4, IYD, OPTN, SUZ12, CC2D1A, GMPPA, INTS1, ADAMTS2, PROC, HSPB8, EXOSC2, TARS1, SLC25A19, CEP57, HSF4, DNMBP, F13A1, HK1, UMOD, CX3CR1, ENO4, IKZF1, KLK1, NBEAL2, PAX7, CDC45, PRDM8, ECE1, CYBA, KLK4, PLCZ1, AMHR2, RHOA, CYP7B1, EFEMP2, IGF2R, SULT2B1, TYR, POLE, PGM1, TNFRSF10B, BMPR1A, XRCC2, MEF2A, MARS2, MTRFR, POGZ, FGF14, GPHN, IDUA, ADAMTS17, NFASC, PDE10A, DNM1, TBXT, KLF11, PCK2, NSD1, ARSG, SLC1A3, GAD1, NUP188, ABCA3, PLCG2, PIGG, IGF2BP2, PACS1, ATL3, SECISBP2, SOX17, MFSD2A, CEP164, GSX2, UQCRFS1, SEPTIN12, TRAPPC12, IL23R, TECR, TCF20, POLR3A, MYL3, BEST1, FBXL4, VPS11, WDPCP, IRS2, MUTYH, NACC1, UVSSA, VCL, TPRN, KANSL1, DNA2, HSPG2, NUP160, GCLC, MICU1, DOCK6, PSEN1, UBR1, ANO5, AMPD3, AKR1D1, SOX9, PLCB1, SETBP1, MSH6, CHRND, CCDC174, SMAD4, INVS, SC5D, SNRPN, CD247, POC1A, MMAA, CDON, SLC38A8, COL5A1, RIPOR2, ASH1L, FANCE, IGF1R, ARMC2, BOLA3, TECPR2, BLVRA, CARS2, TAPT1, MCM9, AIPL1, SFTPB, SLC25A12, DES, SPATA7, ZMIZ1, MLC1, GHRHR, AP2S1, PPT1, NOP56, AKT1, COASY, SMAD6, AP3D1, MCCC2, SNCB, STAMBP, MIP, ADRB3, C1QB, ZBTB18, CEP135, IFIH1, TPO, PKD1, BRCA1, STAG1, SLC25A13, CCDC8, RPS10, ADAMTS3, LMBR1, MLLT10, GLE1, UBAP1, ZMPSTE24, ASCL1, SLC6A4, ALDH1A3, MYRF, NSD2, MEIOB, CUX1, NFIA, TDP1, PAH, SLC6A9, RANBP2, ACTN1, CLN8, FGFR1, FTH1, ALG10B, DDC, HOXC13, ATF6, PROZ, GATAD2B, TBC1D24, JAM2, NUMA1, EPHB4, PRPF3, ATP2A1, WIPI2, APRT, TFR2, DPM2, TOP6BL, ARHGAP26, CTSB, PTCH1, CYB561, HMOX1, USB1, FAM20C, LZTS1, RELN, ZNF462, SERPINF2, PHGDH, PRKD1, SOX2, PDGFRA, SPRTN, CYP11B1, LHCGR, PEX13, PLD1, MAD1L1, CDH11, ADGRG1, GNAI2, CACNA1A, ODAD1, ACVR2B, ADA, ISG15, DLG4, MTMR14, PEX19, TNIK, SAR1B, HYDIN, NUP85, NDUFAF4, CPT1A, PHF21A, FSIP2, KAT6A, UGDH, EML1, UFSP2, PMP22, SLC2A9, SLC39A5, NPM1, AGTPBP1, MTOR, COPA, PAX8, HYAL1, ANTXR2, ADK, MEIS2, RSPH9, HYCC1, HNRNPU, AMN, HADHB, TFAP2A, NRIP1, CD81, PTH1R, DLX5, GLDC, PHYKPL, UNG, GREB1L, LMAN2L, SGCB, BMPR2, LRP8, KAT6B, ZEB1, SETD2, GNA11, SLC26A4, KCNQ5, PLCD1, TSHR, SAG, HPS6, ABCD4, HAAO, PDE6A, TEAD1, LAMC3, HBA1, DPY19L2, HNF1A, JAM3, HNRNPA1, MEN1, IMPDH2, SCN10A, GFI1B, NPHP3, ISCA2, NFKB2, HFE, ESCO2, TNNI2, NDUFA10, MYH6, RARA, SLC26A1, GABBR2, GRIN1, IFNGR2, KMT2D, IL18BP, DEAF1, SLC25A22, PEX5, GABRA5, CIB2, KRT3, TCAP, CAPN1, EVC2, MAGI2, PLA2G6, MRPL44, KCND3, DNAH1, TRIOBP, PPP1R15B, ATP8B1, SLCO1B3, NPRL2, GPD1, POLR3B, WNT4, WNT7A, ACADS, IKBKB, IFT122, PIGC, CRAT, TREH, TGIF1, MSMO1, EPB42, CDKN1C, EPG5, SERPINE1, GATA4, HYOU1, TUB, PITPNM3, RMND1, ZP3, ANKS6, TGFB2, KCNH1, HSPA9, DOCK3, AFF4, NEDD4L, NRXN1, NDE1, INF2, PEX6, CNGA3, RTTN, NOS2, MST1R, FGF17, UQCRC2, AGRN, KCNA2, ABCC8, PRRX1, SPRY2, PEX26, RNF213, TSHZ1, CREBBP, DNAI2, SAMHD1, NCAPH, LPL, TRAK1, PRKACA, AHDC1, CRYGS, B9D1, NDUFS2, IL6R, OTULIN, TMEM132E, CUX2, COG2, MACF1, ANKLE2, CCND1, RHCE, NHERF1, ACADSB, RUNX2, GRIN2B, MYCN, VEGFA, B3GALNT2, WNT10A, NPRL3, SNTA1, PPP1R17, CDCA7, PABPN1, TREX1, BRAT1, ADAR, GNPTG, PRODH, MAN1B1, TRIO, AUTS2, PNPLA8, ORC6, COL25A1, CRLF1, TICAM1, EPHA2, TBL1XR1, FARS2, EPHX2, ESPN, AARS2, ATG5, EIF2AK4, MASP2, ITGB6, ANTXR1, PXDN, TPCN2, PIGN, HNF4A, ITPR1, OPA1, PSAP, STARD7, BSG, SCNN1B, PDYN, TRAPPC11, OSTM1, MCPH1, INS, TULP1, GPT2, EBF3, TRIM37, ADA2, GK2, HERC2, CRYM, MRM2, CHIT1, NDUFAF3, STAT3, ADGRG6, NTRK2, PCCA, ACTL6B, YY1AP1, CPLX1, MYO9A, DVL1, LRRC56, SCN2A, SGPL1, LIFR, TG, DRC1, CAMK2A, UMPS, TTC12, GAA, SARS2, MSX2, PRSS56, DOLK, ACOX1, TUBB2A, BFSP1, GFER, HERC1, RAB3GAP1, PRKRA, GCK, PUS3, FOXP1, SMARCC2, GDF6, TDP2, DDX59, ATXN1, XRCC3, DPYS, PEX10, MYORG, KMT5B, LRP5, NR3C1, COL2A1, WDR26, FGF12, TNNT3, AGK, PLEKHG5, AP1B1, RELA, HTT, PITX3, PRKG1, RAD51C, ABCC11, PCK1, DYNC2I2, SHPK, SDHA, LMNB2, TAF6, ZFAT, EXOSC3, BHLHE41, RTN2, TUBB4B, AXIN1, KCNK3, TREM2, PHC1, MAD2L2, AKR1C2, SLC35C1, FBXO38, ART4, CLCN7, EGLN1, VIM, KLC2, PURA, DONSON, CTNNA3, ACAD9, PCYT1A, SLC25A20, IL12B, CTHRC1, DPP6, NAGLU, COL9A2, RFWD3, PDZD7, NXN, SPEF2, TBX1, BACH2, WDR72, MEF2C, SRP72, LRPAP1, SELENON, CAMTA1, SPART, RPL27, MCFD2, HSD3B7, PC, VCAN, NDUFAF8, SLC20A2, PDE4D, MSRB3, EPS8L2, COG1, BBS2, TMEM63A, FCN3, GLCCI1, DNAAF5, COQ7, CCN6, CNPY3, NR4A3, PIK3CD, MAGEL2, KCNJ2, ACHE, NOS3, MTPAP, SLC9A3, ZNF423, NADK2, COL8A2, NDUFA9, PACS2, CASQ1, DOK7, TNFRSF13B, HSPB1, LMX1A, SPTBN4, KCNJ1, KIF22, GSDME, MRPS16, RET, MUC1, TLK2, ARMC5, TNNC1, P2RX2, LGALS2, CACNA1H, IFITM5, SLC26A8, DAG1, ZFHX3, HOXD10, DOCK8, BCS1L, SCAPER, VKORC1, ARID1A, COL7A1, NRG1, PDCD10, RNASEH2C, NHP2, AFG3L2, KATNIP, COG5, REEP1, KISS1, PIGO, ZMYND10, TWIST2, SYNGAP1, THBS2, TTN, CTSF, VAMP1, AQP7, AICDA, CALM2, LRRC8A, LMF1, WAC, ECEL1, BRF1, SRGAP1, MEI1, GNRHR, MED13, PRRT2, ADSS1, FANCC, CYP27A1, GNB4, PNPLA1, IFT140, KCNQ1, HOXD13, PIEZO2, TUBA3D, GORAB, IL17RA, FKBP5, KCNJ11, OGDH, TGFB3, COG6, GABRD, AK1, UQCC2, TCF7L2, SNX10, GBA1, PDE11A, POMT1, SYNE2, PUM1, CHD2, MED23, KCNE1, DCLRE1C, CHRNA7, TMPRSS3, PLAT, COL9A3, ERCC5, P3H2, CATSPER2, TRPV6, LINGO1, BAP1, AKAP10, ELP2, OBSL1, BANF1, ZFYVE27, ATP2A2, FERRY3, KRT10, SIPA1L3, ABCA2, ATP6V0A2, HYLS1, ZBTB16, MOCS1, COQ4, ATP2B2, LMNB1, NALCN, GNB1, CERS3, SLC34A3, PRKCH, MBTPS1, CLPP, CANT1, ZNF644, XYLT1, POLR1A, KDM1A, SGCD, CFAP418, SPTBN2, AIRE, CHEK2, MCM2, HS6ST1, EEF2, ACTB, TLR5, VSX2, WDFY3, ERCC2, AMT, RTN4R, ALK, EXTL3, GALNT3, NEUROD2, COL12A1, GLRX5, DYSF, CA5A, PMM2, KRT6C, GRM1, POFUT1, ROBO2, SALL2, LARS2, POMGNT1, FANCD2, ARNT2, LRP1, AGPAT2, IRS1, NAGA, UCHL1, CFAP251, NUP214, CEP250, PAX9, LEP, CBS, NECTIN1, APC, C2CD3, PBX1, OTOF, TMEM240, SLC6A20, ZMYND11, PPA2, PDSS1, TCTN2, LDLRAP1, TMEM260, GNAI3, ETV6, LMX1B, SOX10, GDAP1, DARS2, EPB41, LRP6, MIB1, COL27A1, NMNAT1, GNAS, NR4A2, MCCC1, ACP5, NGLY1, DNAL1, DRC2, FADD, GLUD1, SRC, POC1B, STAC3, GTF2E2, SLC29A3, MPV17, ABCB6, NSMF, AHI1, NDUFB9, ANK3
